Paper: PMC5955119
Gene lists read by software from the paper's tables and supplementary files (Rummagene). Names were converted to human gene symbols, whatever the organism studied; row order is not kept.

Column: oncotarget-09-23670-s002.xls-1_159_Transcript-level_exclusiv-ens_gene
Caption: With a q-value of < 0.005, we identified 32,642 DETs, encoded by 14,767 genes (**Supplementary Table 1**)
Genes (1109): TMBIM1, UBA5, TSEN54, DENND2A, CA12, SIPA1L3, SUPT4H1, ADAM10, TPP1, TSPAN12, MACROD2, APBB1, HNRNPDL, HDLBP, C11orf24, TMEM33, CTNNA1, HP1BP3, TMEM37, BSDC1, LUC7L, DDB1, ZNF410, TMSB4X, STAP2, MRTFA, CMIP, ADISSP, CD151, PAQR3, UBE2D2, HSP90B1, GMPPA, EIF2B4, UAP1, CARD10, PNPLA8, PSMG4, RNF10, PNPT1, TMEM87B, UNC45A, PPM1B, TLK2, APLP2, MAPRE3, ITPK1, AP1S2, FAM13C, CLIP1, CAAP1, POLR3H, ADD3, SRSF2, SCFD1, RBBP8, ATF5, DCPS, MAP2K6, RPL30, TMED10, STARD10, DOCK1, RABGGTB, NOL11, MEF2A, ACBD5, RCC1L, MTAP, NUP214, PARP16, FRMD8, PRKCSH, ME3, MAP1S, MAPK9, TPGS2, DDHD2, VDAC3, LRCH3, GPALPP1, DAB2, KIFC3, MLF2, CNOT10, TRMT1, KRTCAP2, L3HYPDH, RC3H2, INSIG1, TXNDC15, RBM23, INTS10, RPS6KB2, SPNS3, PDPR, HTT, IL6ST, SRSF5, GPR137, C1GALT1, TMEM68, CMKLR1, SLC35A4, ACACA, MYH11, UBC, ATP13A1, MVK, AKT2, PIK3R1, PPP1R12C, CRYBG1, RNF170, RNASEK, ZDHHC7, VGLL4, TESK1, DAZAP2, PGM1, IARS1, ZNF581, AKAP9, WDSUB1, RPL19, PSAP, ARPC1A, MTUS1, ZNRF1, RRAS2, JMJD6, GMPR2, LAS1L, RB1, NOP53, CTDSPL2, MMD, SINHCAF, BABAM2, CHERP, PRKD2, IMP4, UVRAG, SMAD4, NEMP1, MARK3, PSMC5, DNASE1L1, RPS11, RGS3, CCNY, MATR3, EML4, ABHD12, TMEM214, PTPRF, CBX5, SMARCE1, FNBP1, RBKS, VPS45, AKAP13, SMIM14, LPIN2, HARS1, CLTC, CNOT6L, SELENOP, ZNF814, PTCH1, TNS2, PPT1, RBM3, NAA50, CTNNBL1, INTS4, TPM4, DRC9, SND1, MYO1D, FYTTD1, YLPM1, DENND2D, CRMP1, TMEM70, RBM17, EYA3, SERHL2, SCHIP1, TNPO3, ARHGEF1, GRN, PAXX, DLC1, VDAC1, FAM50A, PDZD8, FHL2, RASA4B, POLR1A, MACF1, RPL32, SCARB2, RARA, FBL, SYNE1, GALNT10, LIMS1, SAP30L, CYP27A1, HNRNPF, CAPG, SUCO, RBPMS, ELAC1, CPQ, DCAF6, IST1, ENSA, PCMTD1, TEF, RNF40, NAA38, ANKRD28, OSER1, EEPD1, CHCHD7, NAPA, RECQL5, DNAJB6, HYAL2, MED16, MRPL53, STXBP4, NPIPB12, ARL15, SRRM2, SNX19, PTK2, WDR6, EIF3C, ZER1, TAX1BP1, SMARCAL1, WDR31, ASNS, GSTM4, TPCN2, TOLLIP, EDEM2, ARSA, EPRS1, NBEAL1, FRMD3, CYP20A1, GTPBP2, STRAP, CALM3, RPRD1A, PHPT1, SLC3A1, LRBA, RCAN2, TRO, CEP70, EIF3D, SREBF1, ICE1, SPINT1, PDCD10, IFT54, ZBTB21, SOS2, SMYD2, DDX56, DERL1, CAP1, EIF4A3, EEF2, TK2, TMBIM6, RIPOR1, PDE4DIP, DDOST, CIBAR1, SEC61A1, ARPP19, MARS1, UFD1, S100A6, PABPC1, TJP2, FAM149A, HPRT1, CCT2, ADA2, EVA1A, STAT1, DCAF1, SLC35B2, PCIF1, PCMT1, CAST, BABAM1, PAM, ATN1, MPDU1, SSH1, FAABTP, TRAPPC10, CYB5A, YWHAQ, ABCB8, EMD, CUEDC1, DTNBP1, SLC75A1, HNRNPA2B1, SDCCAG8, ACACB, QTRT1, COP1, WDTC1, PRDM2, PMPCA, TRIM28, LIMK1, PSMD1, SMARCA4, NDUFB5, ATP6AP2, FGD3, KLF3, SAFB2, YPEL3, MGLL, BZW1, SLC35B1, NT5C, YAP1, SPNS1, CYB561, SH3D19, HNRNPH1, CHPF2, SHISA5, VBP1, TBCA, NUP85, ITPRID2, SF3B1, PLXNB2, POU6F1, AAMP, HACL2, ITGB5, SEPTIN6, ATP2C1, USF2, GMNN, UBL4A, ITGB3, IFIT2, PGLS, USP7, MLEC, IDH3A, PLEKHA5, KCTD3, LMF2, ALG3, DDX5, CABIN1, GNA11, DLG3, PRKAR1A, NPIPA9, NARS1, POLL, PHLDB1, S100A4, TXNIP, FYN, FERMT2, TPRA1, SF3A3, TACC1, LYSMD2, RHBDD2, FMN1, ST7, CDK4, ZC4H2, RABGAP1L, MAP3K4, FXYD6, COL16A1, ZNF749, ELP2, DMAC2, CSNK1A1, IRF3, HOOK2, ZC3H7A, AHSA1, EHD1, MED17, ARF1, COX10, POLG, RAP1GDS1, CIRBP, ATP5MG, LIMA1, ITGA3, STARD3, MGAT4A, NQO1, PDE8A, SCAMP3, SH3GLB2, USP5, ARHGAP12, CREB1, SLAIN1, MYO1E, PEG10, GORASP1, POLB, RHOBTB2, RAB5C, HNRNPU, ACTG1, LGALS3BP, AP2B1, ADCK2, FIP1L1, GLIS3, HMGN2, TNS1, JDP2, DNAJB2, NLK, TACC2, OPTN, EML3, USP14, PNISR, TMEM63B, MYO18A, WBP1, PSMA1, DGLUCY, TMEM129, ARPC2, PCBP4, TMEM97, ARHGEF7, SNRPB, HSD17B4, RPS15, KIFAP3, SLC35A3, SEPHS1, GDI1, LMBR1L, RAB40C, CLASP2, CLSTN3, TAF12, ENTPD4, ILF3, ACSL1, TSPAN15, NCOA1, CHCHD6, JCAD, SEC24C, MAP7, COPZ1, PRKACA, PKD1, PPP1R37, PRKAG2, CCNK, GAMT, DROSHA, CD59, ATOSB, MBNL1, CRTC1, CDK16, FUS, LPIN3, ZNF429, SMCO4, TFAM, SORBS3, CALM2, QARS1, FYRD1, ABLIM1, CYBC1, ZMYM6, RPAP3, TAOK3, NFYC, TMBIM4, PRKAR1B, PEX13, CPSF1, KIAA0930, PRELID1, CTSB, SON, BLMH, RPL17, HOOK3, IDH3B, CLN3, STK36, MINK1, TBC1D17, MCRS1, PAFAH1B1, OXA1L, ARHGAP5, WIZ, PPP2R1B, INTS8, UNG, NUDT22, AGRN, TSPAN3, FAM20A, TAPT1, SLC11A2, WWP2, NANS, MFSD1, MTSS1, BLOC1S1, SUGP1, AMACR, PARP10, COMMD6, BACE2, ZFAND2B, KMT5B, CNDP2, MROH1, LRRC57, APP, ELP6, PLPP3, CPSF2, EPS8L2, ASAH1, ACTN4, GARS1, TSC22D3, IFT27, HNRNPA1, GNAS, MLLT1, PTPRB, RAB29, MTRR, MTFR1L, UBAC1, UACA, SPPL3, SGSM2, SUPT3H, ELAC2, KLHL2, RYR1, ZNF844, KRT8, TSEN15, ZNF655, RBPJ, TMED1, PMM1, RMND1, PAPLN, CFAP20, POLM, EIF3E, DIXDC1, RSL1D1, ARID1B, CD81, KRAS, MINDY1, PPIP5K1, PRPF8, RASA4, SERPING1, ACADVL, C17orf58, PDXDC1, CLCN3, ZFYVE28, EXOC5, ITGA7, NASP, PTK2B, GABRB3, SGCB, PCED1A, MYRIP, YIPF2, TLK1, TMEM9, GIPC1, SPATA20, ASPH, APH1B, RTN3, PSME2, CD9, NPIPB5, ERGIC3, WBP11, CHMP2B, FGL2, MAP1LC3B, HERPUD1, LAMA5, POLR2B, SYNJ2, KRT18, FOXP1, HAAO, ITGB7, RABL3, NCOR2, NEK4, PDE4D, PTCD2, PES1, TRIP12, NOP56, MIMS1, TUSC3, JADE2, KIAA1217, KRT17, ZDHHC5, DENND1C, ZNF692, ABI1, SCYL2, AKT1, ZMIZ2, COMMD4, TCF12, POMT1, TFG, CSNK1D, UGDH, BUB3, RPL8, OS9, HDAC3, RAB5A, SLC39A9, LY75, SLC29A1, EI24, TMEM80, LOC102724560, FBXL2, DYNC2LI1, GPX4, C12orf75, NME6, SCAMP4, MTR, ZNF544, SLC22A5, PSME3, ADGRL2, SF3B2, SFPQ, PSMC3, TUBGCP2, SRSF7, TRAPPC8, SPTLC1, PDLIM2, METTL17, YIPF3, CES2, WDR18, ZHX1, AGAP3, FAM219A, CERS2, CHMP7, WDR89, ATPSCKMT, PCSK7, TMEM101, LAMB3, AFDN, DERA, ABCA2, PDCD5, ZNF226, VPS11, KLC4, RCHY1, CST3, RPS6KA1, NPRL3, TRMT2A, POLR2G, SSR3, DYRK4, ZBTB10, UBE2K, ROGDI, PLBD1, TRAK1, AP3S2, MAX, UBR4, SNX27, GRSF1, CUX1, MFN1, DDR1, CDC42SE1, COMT, RABGEF1, RPL10A, HLF, DNAJC19, CSNK1G3, LRRC41, PPIL2, PPP4C, SMARCA2, METTL2B, LAMB2, VAMP2, ATP6AP1, RPS8, MKRN2, UBE2D4, TBPL1, SRGAP2, GATB, NDUFA5, APOL4, GGA2, MKRN1, ANXA5, NEMF, THAP4, PDE9A, IL11RA, TBC1D14, RPN2, ZSWIM7, RPL3, TMTC1, METAP2, PTPA, MAPKAPK3, RPS6KA3, GLUL, RFNG, NUMB, HMGCR, SUN1, NAT10, KAT7, TBCB, OCEL1, EIF4A2, SLC44A2, OGFOD1, SIL1, PDIA3, DOCK9, VILL, NUP98, FBXO9, OTUB1, ECT2, CPNE1, IP6K2, TANGO2, ARFGAP2, M6PR, NFE2L2, ECHDC2, DUT, TCTN1, HOXA10, TRAF7, ARAP1, MID1IP1, N4BP1, FZD3, PLEKHA7, CIT, SUGP2, NT5C2, MCF2L, ZNF185, FGGY, HEG1, YWHAE, UBA52, KANK1, HEXB, TLE3, LIMK2, CMC1, SUPT5H, EXOC3, HSPA4L, CC2D2A, MSH3, INTS3, YPEL5, BCKDHA, IQCK, STAT6, CTNNB1, DLG1, PHC2, PPFIBP1, MIEF1, LIMS2, ASPA, ATP13A2, CARM1, THOC6, PARD3, DBF4, HHAT, CREM, LRCH4, PQBP1, CELF1, CMC2, TOM1L1, TAPBPL, GET1, CCNC, ZSCAN31, ZMIZ1, ARHGAP44, CDK5RAP3, NEIL1, VTI1B, TNFSF10, FASTK, SERINC2, SLC44A3, UBE2G1, SMIM29, GAA, PAPOLA, FMC1, MRPL38, KIF16B, DESI1, PHLDB2, PPP6R1, MTO1, PCNA, FLNC, RBBP4, TNFSF13, TSPOAP1, MON2, DNAJC2, SNRPE, WDR59, ETFRF1, EEF1E1, IKBKB, KTN1, FCGRT, JCHAIN, NR1H3, YBEY, UBE2I, SETD3, SEC23IP, INTS13, NDFIP2, LYPLA1, OSTM1, DENND4B, TKFC, FBXO34, LTBP3, APOL3, SPATS2L, RPS15A, FLOT2, NADSYN1, LIME1, SNU13, VTI1A, TPD52, SLC35A2, PPP3CA, ERLIN2, MTHFD1, CDK10, CNN2, TIMM50, CDC42BPA, TMED5, SYDE1, MFF, FGFR1, UCHL3, SULT1A3, EIF4B, RPL12, SATB1, SUB1, BCS1L, SWAP70, KIAA1671, LITAF, AP2S1, UGT1A6, GALNT9, SCYL3, CHMP1A, LAMTOR5, ANKZF1, C3orf38, CALD1, KBTBD4, MVP, NDUFC1, LSR, CEP63, LEPROT, RUSF1, MED15, MANEAL, CIAO2A, GOSR2, PRIMPOL, JADE1, SYTL2, KPNA1, FANCG, RNF220, CYB5B, TMEM167B, STAU2, NEK1, DOCK7, PICK1, SECISBP2L, MBTPS1, ZFP1, SAFB, MORF4L2, ETF1, GON4L, VCF2, SBNO1, GLA, PNRC2, ERLN, TNC, GBA3, EWSR1, MTREX, SLCO4A1, ARHGEF17, KLF7, ZFAND3, ZEB1, ME2, STRADA, PNPLA6, MKNK2, ADIRF, RPS24, SEPTIN9, RPS10, KLHL8, CEP78, CTNND1, RANBP3, GSAP, DPP7, IRAK1, PATZ1, TRAP1, FBXL6, TARS1, MITF, MLPH, LIMCH1, USP40, CRACR2B, DPP4, FNIP2, MAP3K6, EMP1, ZMYND11, MPZL1, ADGRG1, SLC37A3, DNAAF5, EFNA5, PKM, GPS2, TMEM259, ZNF83, LIFR, EIF2B5, ZCWPW1, CD63, SLMAP, ANKRA2, TMED4, OXR1, SDCBP2, NADK, ARHGAP28, TBC1D5, NFAT5, ATXN2L, GCNT2, P4HTM, SPTAN1, SGMS1, EPAS1, RHOT2, F11R, BNIP2, NUMA1, ARFGAP1, PKP4, MAGED2, BCAS3, DYNC1I2, FAM135A, DMTN, PSMG2, OSBPL9, PPP1CC, NARF, COL12A1, RARG, RINT1, UBE2G2, ZSCAN18, RAC1, DCTN2, KIAA0040, NGLY1, DNMT1, FAM107B, IAH1, SDHA, RBM39, PHB2, AOPEP, PSMB4, ARMCX4, VANGL1, CYB5R3, ARHGAP6, HNRNPD, KPNA5, FDPS, BMP4, SSBP3, RBM22, TNS3, CLNS1A, TP53BP1, HSPA9, PRKRIP1, PRR14, UTP6, HCFC1R1, RSBN1, MIPOL1, ZFAND1, CLASRP, EIF5, GLOD4, RIMKLB, TMCC3, NUCB2, ENOSF1, SGK1, SORBS2, NME3, ENDOV

Column: oncotarget-09-23670-s002.xls-1_159_Transcript-level_exclusiv-ext_gene
Caption: With a q-value of < 0.005, we identified 32,642 DETs, encoded by 14,767 genes (**Supplementary Table 1**)
Genes (1112): LPIN2, LAS1L, GOSR2, SLAIN1, CSNK1G3, FCGRT, CTNNA1, PCED1A, PTPRF, RBPJ, HSPA9, UBAC1, CLTC, GTPBP2, RPL32, TJP1, CLN3, NDFIP2, EFNA5, MAP7, RBBP4, DNAAF5, ATXN2L, PTCD2, MACROD2, VAMP2, SEC24C, RABGEF1, TACC2, GGA2, ABI1, NPEPL1, MKNK2, TSPAN3, TEF, PSMB4, MTAP, SMARCAL1, DMTN, HEXB, DENND2A, RABL3, TMEM101, MAPKAPK3, RANBP3, ITGB7, NT5C2, TNFSF13, TIMM50, ARL15, ECT2, FGL2, RCAN2, CYB5R3, RBKS, MRTFA, MPDU1, BMP4, KPNA1, CPNE1, CD151, SLMAP, PPP1R12C, CHMP2B, DPP7, CDK4, POLR2B, SLC22A5, MLLT1, PLPP3, SPNS3, AKAP13, PARP16, SDHA, CALD1, DGLUCY, OS9, NADK, CUX1, LAMTOR5, ARAP1, VBP1, SMARCE1, TESK1, ADCK2, PICK1, MIMS1, ZBTB21, UACA, GATB, HYAL2, MARK3, STARD3, MVP, USP14, TNC, PSAP, STAU2, NUP214, MRPL53, PCIF1, MYO18A, POLR3H, FGFR1, PATZ1, ATP6AP2, AP1S2, CTNND1, MAP3K6, CLASP2, PDE4D, TMSB4X, HCFC1R1, SON, SLC29A1, DLG3, MED16, TC2N, VILL, PES1, ZFYVE28, CFAP20, PDE4DIP, PEX13, KRAS, EIF3C, S100A6, EIF2B4, PNISR, ACTG1, PABPC1, CTNNBL1, SLC44A3, FAM20A, RARG, CCT2, TPM4, PTCH1, GPALPP1, MPZL1, GMNN, PRR14, HOXA10, NLK, SLC37A3, ZEB1, MTO1, POLR2G, CDK10, CES2, DESI1, INTS8, CRMP1, SLC35A2, RBM17, BACE2, ADAM10, RPS6KA1, GNAS, ADGRL2, BABAM2, METAP2, PSMD1, ZHX1, ILF3, PTPA, FGGY, TAOK3, PRKD2, WWP2, FOXP1, ZFAND1, ADISSP, ADGRG1, TMEM68, MLPH, PSMA1, HSD17B4, DERA, ARFGAP1, RPL3, CMKLR1, PLXNB2, ARPP19, PNPLA6, YIPF3, NOP56, POU6F1, TRAK1, KRT8, JADE2, VCF2, ZCWPW1, SFPQ, TACC1, CNDP2, FYN, PQBP1, MYH11, FNBP1, WDR89, NADSYN1, SREBF1, PPM1B, SLC39A9, RIMKLB, SIL1, CALM3, CMC2, ZC4H2, CPQ, STRAP, PCBP4, AAMP, HHAT, RPS15, HNRNPF, STARD10, PGM1, DENND1C, MBTPS1, ZMYM6, POLL, KLF3, HAAO, KIFAP3, MED17, CTSB, COMMD6, PCMT1, KIAA1671, P4HTM, EIF4A3, BLMH, JCHAIN, BLOC1S1, UBE2D4, IDH3B, EIF4B, SCYL2, EIF2B5, MACF1, PHPT1, SRSF2, TMBIM1, GPX4, MID1IP1, RBM3, STAP2, DNAJC19, ZNF844, ARHGEF17, YLPM1, ECHDC2, TBCB, PIK3R1, CYB5B, SUPT5H, TLE3, C1GALT1, IKBKB, RBM39, SCAMP3, LYSMD2, SPNS1, EMD, SMARCA4, COX10, PHLDB2, SUPT4H1, ATP6AP1, GLOD4, FAM219A, DCPS, HSP90B1, ANKZF1, ERLIN2, IST1, DENND2D, MTREX, TAX1BP1, BCKDHA, SH3GLB2, NARF, EPS8L2, OCEL1, RIPOR1, TK2, VDAC1, KLC4, IL11RA, ARF1, ZNF544, FZD3, IQCK, TKFC, ZNF749, IARS1, GLIS3, FHL2, CRYBG1, AGRN, SMYD2, HNRNPH1, FIP1L1, RNF40, YAP1, CHERP, MROH1, TBC1D14, HTT, DDX56, CREM, ZNRF1, NFAT5, TMEM214, CARD10, CNN2, SRSF7, QTRT1, NASP, SGCB, LIMCH1, HMGN2, DDX39B, HOOK3, ATP2C1, GAMT, RPS6KB2, PSMG4, ZNF814, WDR6, INTS4, GCNT2, HEG1, HLF, SETD3, PRIMPOL, MED15, FASTK, TSPAN15, SMARCA2, EML4, ASPA, ACTN4, S100A4, SSH1, IMP4, TMED1, VDAC3, FLOT2, LGALS3BP, MMD, ATP13A2, RHOBTB2, CAPG, IDH3A, LIMS2, MVK, LRCH4, MINK1, PRELID1, KIF16B, TSPAN12, ANXA5, CRACR2B, CLSTN3, VGLL4, CABIN1, WDR31, ZSCAN31, KLHL8, HMGCR, PMM1, PSME2, NDUFA5, PPP4C, DDHD2, PSMC5, PRDM2, TCF12, SYNJ2, ZMIZ1, TMEM33, MKRN1, KRT17, TSPOAP1, DROSHA, CA12, TRMT2A, ACACA, SNRPB, UFD1, HNRNPA2B1, ELAC2, PPT1, AMACR, PDE8A, TRO, DPP4, PLEKHA7, YIPF2, MKRN2, FBXL2, NAA50, USF2, CHCHD6, VPS45, DERL1, LMF2, FBL, RC3H2, ADIRF, TRAPPC8, KPNA5, RAB40C, TNS3, NOL11, RPRD1A, PLEKHA5, NGLY1, DDX5, MAP3K4, ENTPD4, NDUFC1, MTSS1, GSAP, DYRK4, YWHAQ, COPZ1, ZER1, EIF3E, CYP20A1, DNAJC2, CD63, FAM13C, CRTC1, KLHL2, METTL2B, THAP4, CCNK, LMBR1L, ELAC1, HNRNPA1, TXNIP, TRAP1, TPRA1, SEPTIN9, CDK5RAP3, NQO1, TARS1, UCHL3, PAPOLA, CHMP7, TNS1, TUBGCP2, SLC35B2, FBXO9, AKT1, PCNA, SUCO, PSMG2, ZC3H7A, ANKRA2, DBF4, CARM1, CD81, DOCK9, NFE2L2, TSEN15, HPRT1, AFDN, BNIP2, RBM22, ZNF226, CPSF2, SPTLC1, SYTL2, RHBDD2, NEK4, PMPCA, CELF1, EEPD1, PPP3CA, SAFB, ITPRID2, ENSA, PCSK7, USP7, OSTM1, FNIP2, TMBIM6, CTNNB1, TXNDC15, TMEM70, ALG3, LEPROT, RAC1, TAPBPL, NUP98, C12orf75, SUGP2, RARA, INTS10, TRAF7, UBE2I, CCNY, USP40, PRKACA, LAMB3, MYRIP, HARS1, DYNC1I2, CBX5, MIEF1, YBEY, KRTCAP2, ZBTB10, LAMB2, CEP78, PNPLA8, SPPL3, ABHD12, INTS13, ARFGAP2, CSNK1A1, RPS24, PKM, LUC7L, NUDT22, YPEL5, ARHGAP12, MFSD1, TMED5, CPSF1, LY75, SCAMP4, EXOC3, ATP13A1, TP53BP1, TRIM28, WDTC1, MIPOL1, NEMP1, MAP2K6, PARD3, STK36, PKD1, IFIT2, IL6ST, SLC35A3, C11orf24, ARID1B, SCYL3, PEG10, GLUL, ARHGAP5, RABGAP1L, CYBC1, SCFD1, TNS2, TPP1, PAFAH1B1, PDE9A, KAT7, UBR4, GAA, ELP6, KIAA0930, NFYC, TFG, WBP1, RPS8, ZNF581, PPP1R37, ME3, EDEM2, UBE2K, RSBN1, CTDSPL2, SRRM2, NPRL3, CNOT6L, ANKRD28, PAPLN, MAX, DMAC2, PRKAR1A, DOCK1, MINDY1, ASPH, BCAS3, CMIP, GRSF1, SDCBP2, ABCB8, SERPING1, FYTTD1, PNPT1, KLF7, AP2B1, ARHGEF1, MITF, PPP2R1B, ITPK1, SULT1A3, FAM135A, ABCA2, BCS1L, KMT5B, MGLL, NARS1, DTNBP1, CHMP1A, PRPF8, GET1, OPTN, COP1, TANGO2, INTS3, ATOSB, FAM107B, DENND4B, TMED4, PRKRIP1, GBA3, APOL3, PTK2B, IP6K2, GRN, L3HYPDH, EPAS1, RFNG, RNF220, WDSUB1, SNRPE, FRMD3, GMPR2, IRF3, ZMYND11, ASNS, ARPC1A, SIPA1L3, DLG1, COMMD4, SEPTIN6, RPS15A, AHSA1, RPS9, NANS, BABAM1, PDPR, FERMT2, NEIL1, ICE1, TMEM63B, AOPEP, RAP1GDS1, SF3B2, SYDE1, DAZAP2, SRGAP2, DNMT1, M6PR, EIF4A2, DUT, LAMA5, VANGL1, KANK1, RTN3, SECISBP2L, F11R, SMIM14, DCAF1, SEPHS1, LITAF, OSER1, TMEM97, ITGA3, HNRNPD, PDLIM2, CIAO2A, TRIP12, MAGED2, NUCB2, RPN2, DLC1, ZMIZ2, RNF170, UTP6, ST7, SPATA20, NUMB, TMEM37, COL16A1, RPAP3, TMEM259, LYPLA1, THOC6, CSNK1D, LIMK1, CYB561, TRAPPC10, TCTN1, ARHGEF7, ACBD5, AKT2, MEF2A, KIAA0040, CMC1, ZDHHC7, SND1, PPIP5K1, RRAS2, TNPO3, DRC9, KTN1, SUN1, CDC42BPA, ARSA, POLB, PSME3, NPIPB5, EYA3, HERPUD1, PHC2, RASA4B, CC2D2A, ITGA7, LSR, SOS2, HACL2, TPGS2, GON4L, SMIM29, PCMTD1, MATR3, CYB561D2, FMC1, SORBS3, CIRBP, NCOA1, FBXL6, SORBS2, AP3S2, RPL17, GORASP1, MCRS1, PDCD5, MYO1E, TMCC3, CLASRP, KCTD3, ARMCX4, RPS10, ETFRF1, UBC, MTUS1, TMED10, EML3, RB1, IFT27, MYO1D, ATF5, CYP27A1, JCAD, TMEM167B, ENDOV, AGAP3, SMAD4, SPINT1, KBTBD4, LIMA1, COL12A1, GLA, ZFAND2B, TUSC3, TAMM41, SMCO4, EI24, CUEDC1, ERGIC3, SATB1, MFF, ZNF429, GALNT9, SF3B1, WBP11, JMJD6, RYR1, MON2, SGK1, ENOSF1, EEF1E1, APOL4, PDXDC1, TMBIM4, MTR, NBEAL1, NUP85, EIF5, POLG, PNRC2, PGLS, CAAP1, PHLDB1, NEK1, ATN1, RGS3, MAP1S, INSIG1, IAH1, RPL8, VTI1A, POLM, CEP70, LRBA, BZW1, ATP5MG, DOCK7, GPR137, SUPT3H, STRADA, MLF2, SINHCAF, SLC35A4, SLCO4A1, DDOST, GMPPA, YWHAE, C3orf38, SAP30L, MFN1, VPS11, MAPRE3, DNASE1L1, PAQR3, TMEM129, UBE2D2, UAP1, RINT1, CIBAR1, PRKAG2, TRMT1, TBPL1, LIME1, WDR18, WIZ, POLR1A, KIFC3, SYNE1, GNA11, SSBP3, OGFOD1, AKAP9, CAP1, NAPA, UBA52, PRKAR1B, CD59, TBC1D5, SERINC2, DAB2, PDZD8, FRMD8, MSH3, NDUFB5, EWSR1, EPRS1, APLP2, RHOT2, TFAM, RMND1, RPS11, NEMF, RASA4, TAPT1, SNU13, EIF3D, FXYD6, LIMS1, RNF10, PHB2, DIXDC1, N4BP1, RAB5A, SEC23IP, ZNF410, ABLIM1, FMN1, CHCHD7, FLNC, RUSF1, HSPA4L, ZSCAN18, SLC3A1, DNAJB6, CNOT10, ASAH1, CST3, CEP63, FUS, SGMS1, SLC11A2, ACADVL, RPL12, PRKCSH, GIPC1, PPFIBP1, LRCH3, UBA5, UBE2G1, RCHY1, PDCD10, SF3A3, AP2A2, PSMC3, SAFB2, PLBD1, RBM23, UNG, RBBP8, ITGB5, IRAK1, PTPRB, SCHIP1, TBCA, POMT1, RBPMS, TBC1D17, GABRB3, PPP1CC, HDLBP, LIMK2, PPIL2, MTHFD1, RAB5C, TMTC1, RPL19, TJP2, NAA38, DCTN2, TAF12, APBB1, TNFSF10, CLNS1A, PAXX, PARP10, RPL10A, ARHGAP28, ZNF83, ZSWIM7, FGD3, SHISA5, MANEAL, TSEN54, RCC1L, SLC75A1, APP, NOP53, OXA1L, VTI1B, RPL30, UVRAG, HDAC3, SUGP1, SPTAN1, METTL17, GPS2, NUMA1, PPP6R1, NAT10, COMT, EMP1, KRT18, EHD1, STXBP4, SNX19, YPEL3, SWAP70, ADD3, ZNF185, MBNL1, LTBP3, ADA2, GDI1, PKP4, SRSF5, BSDC1, FDPS, ARHGAP44, RSL1D1, DYNC2LI1, UBE2G2, SELENOP, HNRNPDL, CHPF2, GSTM4, TOM1L1, NME6, LIFR, TSC22D3, LRRC41, RAB29, EEF2, PDIA3, C17orf58, LRRC57, ZDHHC5, CD9, FYRD1, TMEM80, ZNF655, MAP1LC3B, ACACB, SLC44A2, FANCG, RNASEK, NR1H3, NCOR2, KIAA1217, CDK16, OSBPL9, ETF1, SNX27, CYB5A, CCNC, ZFP1, OXR1, TPD52, UGDH, UGT1A6, HOOK2, MTRR, UNC45A, MTFR1L, APH1B, DDR1, STAT6, SUB1, ACSL1, FBXO34, SSR3, AP2S1, LPIN3, CREB1, MLEC, MORF4L2, NME3, NT5C, PAM, EVA1A, CLCN3, OTUB1, IFT54, UBL4A, ARPC2, ELP2, JDP2, MAPK9, RABGGTB, BUB3, TPCN2, TMEM9, CLIP1, SDCCAG8, CDC42SE1, DNAJB2, DDB1, STAT1, TLK2, FAABTP, ME2, ARHGAP6, MRPL38, MGAT4A, TOLLIP, SCARB2, WDR59, SBNO1, FAM50A, GALNT10, ITGB3, MCF2L, SPATS2L, EXOC5, SH3D19, TMEM87B, USP5, ZFAND3, CALM2, RECQL5, DCAF6, ATPSCKMT, FAM149A, PTK2, TLK1, HNRNPU, SLC35B1, CAST, NPIPB12, SEC61A1, CERS2, RPS6KA3, SGSM2, CIT, ROGDI, SERHL2, JADE1, ZNF692, HP1BP3, ERLN

Column: oncotarget-09-23670-s002.xls-DTU_transcript_test-parent_id
Caption: With a q-value of < 0.005, we identified 32,642 DETs, encoded by 14,767 genes (**Supplementary Table 1**)
Genes (62): PRPF39, MAPK8IP1, BABAM2, PTGFRN, MTHFD2L, ST7, CALB1, FHL1, PCF11, SULT2B1, SCTR, FAM47E-STBD1, UGT2B7, AGXT, LEPR, ITGB7, ARHGAP30, CLDN15, TBXAS1, KLK1, TMEM101, RASA4B, RGS19, TNNT2, SLC9A4, ERICH1, RSRP1, CHKB, RASSF5, SLC30A2, SLC38A5, SERPINF1, PDPR, BOLA2, LPXN, HAMP, LTBR, CCDC146, C16orf89, FOLR1, FGFR2, CD7, CAPN3, TMEM125, PPP4C, NCOA7, LUC7L, DAB2, PTPRO, DCXR, AP1M2, DNMBP, C5AR1, RALBP1, ITGB6, CLEC18A, LCK, CYTH4, SLC5A2, S100A2, DIO1, SUGP2

Column: oncotarget-09-23670-s002.xls-DTU_gene_test-parent_id
Caption: With a q-value of < 0.005, we identified 32,642 DETs, encoded by 14,767 genes (**Supplementary Table 1**)
Genes (25): CAB39L, FABP6, CHKB, CALB1, UNC13B, DCPS, CAPN12, NCS1, SEMA6D, FHL1, ERICH1, DAB2, SLC3A2, SMPD4, BABAM2, FGFR2, DDC, FOXJ3, FOLR1, CARD10, TMEM14B, CLEC18A, DCXR, AP1M2, DZIP1
